Paper: PMC2745545
Gene lists read by software from the paper's tables and supplementary files (Rummagene). Names were converted to human gene symbols, whatever the organism studied; row order is not kept.

Column: 431_2009_Article_1017.nxml--Gene
Caption: into three categories: idiopathic, genetic, and secondary due to injury, medication, or drug abuse [2**1**]  Characteristics of hereditary diseases involved in nephrotic syndromeNPHS1NPHS2CD2APACTN4WT1TRPC6PLCE1LAMB2COQ2LMX1BSMARCAL1ZMPSTE24GMS1MYH9SCARB2
Genes (14): ACTN4, CD2AP, COQ2, LAMB2, LMX1B, MYH9, NPHS1, NPHS2, PLCE1, SCARB2, SMARCAL1, TRPC6, WT1, ZMPSTE24
